Paper: PMC4529762
Source: Rummagene, which extracts columns of genes from supplementary tables. Genes are given as human symbols even where the study used another organism, and not in the table's order.

Column: v1.xml-Table_1-Gene
Genes (9): DEPDC5 FLCN MITF TBC1D7 TFE3 TFEB TSC1 TSC2 VMA21
